Gene lists read by software from the paper's tables and supplementary files (Rummagene). Names were converted to human gene symbols, whatever the organism studied; row order is not kept.

Genes (12): AGL CRKL DHX9 FLG2 GLI3 GPR6 LCE3E LSG1 LSM8 PEA15 ZNF705B ZPLD1
Column: 13046_2020_1770_MOESM8_ESM.docx-0-Nearest_Gene_Name
Caption: Additional file 8: Table S5. ZNF703 binding DNA sites (Displaying some of results including PEA15). Table S6. Primers for qRT-PCR (5′ to 3′). Table S7. siRNA sequences (GenePharma, Shanghai, China). Table S8. Primers for ChIP-PCR (5′ to 3′). Table S9. Antibodies used in the manuscript. Table S10. Reagents and Kits used in this work

Paper: PMC7693506
